Gene lists read by software from the paper's tables and supplementary files (Rummagene). Names were converted to human gene symbols, whatever the organism studied; row order is not kept.

Genes (7): GFAP, PMM1, B2M, SNAI2, MMP1, TIMP2, VIM
Column: ijms-23-01954.nxml--Gene
Caption: the 2 housekeeping genes. The list of primers can be found in Appendix A, **Table A1**  List of primers used for quantitative real-time PCRACTA-2GFAPvimentine-cadherinn-cadherinSNAI2MMP1TIMP2fibronectin 1B2MPMM1

Paper: PMC8878510
